Paper: PMC4665921
Gene lists read by software from the paper's tables and supplementary files (Rummagene). Names were converted to human gene symbols, whatever the organism studied; row order is not kept.

Column: 12885_2015_Article_1951.nxml--Symbol
Caption: expression in CYP1B1 siRNA-treated and NS siRNA-treated control cells using the Human Cancer Pathway RT**2**  Cancer pathway-related and apoptosis-related genes significantly altered in Caki-1DKC1OCLNFASLGMKI67LPLLIG4CA9CDC20TP73BCL2A1LTADAPK1BIRC6CRADDTNFRSF10BTNFRSF10AGADD45ACIDEBTNFRSF1BHRKTNFTNFRSF9BIRC5
Genes (23): BCL2A1, BIRC5, BIRC6, CA9, CDC20, CIDEB, CRADD, DAPK1, DKC1, FASLG, GADD45A, HRK, LIG4, LPL, LTA, MKI67, OCLN, TNF, TNFRSF10A, TNFRSF10B, TNFRSF1B, TNFRSF9, TP73
